Paper: PMC10988859
Source: Rummagene, which extracts columns of genes from supplementary tables. Genes are given as human symbols even where the study used another organism, and not in the table's order.

Column: 13062_2024_466_MOESM1_ESM.docx-0-Protein
Genes (6): PHF10, TBL1X, UBL4A, SELENOF, MYCBP, GIT2
